Source: Rummagene, which extracts columns of genes from supplementary tables. Genes are given as human symbols even where the study used another organism, and not in the table's order.

Genes (10): ACE, ACP2, ADAM10, CFL1, GALNT10, GID4, MAMSTR, PRKD1, TLCD3B, ZNF638
Column: 41398_2025_Article_3348.nxml-Table_1-NearestGene

Genes (173): ABCB1, ACE, ADAM10, ADGRB3, ADGRV1, AKAP6, AKT3, ANKRD44, ARHGAP44, ARL17B, ATXN7, B9D1, BBX, BCL11B, C12orf42, CACNA1C, CACNA1I, CACNB2, CALB2, CALN1, CENPM, CHRNA3, CLU, CNOT1, CNTN4, CSMD1, CTNNA2, CUL3, CUL9, CYP7B1, DCC, DGKI, DLGAP2, DLX1, DNAJC11, DOCK1, DPYD, DRD2, EFNA5, EIF5, EMB, ERBB4, ETF1, EXOC4, FAM120A, FANCI, FES, FHIT, FOXO3, FOXP1, FTCDNL1, FUT9, FXR1, GABBR2, GABRB1, GALNT10, GALNT2, GATAD2A, GATAD2B, GID4, GIGYF2, GLB1L2, GPM6A, GRAMD1B, GRIN2A, GRM3, HCN1, IGSF9B, IMMP2L, IREB2, KDM4B, KLF12, KLF6, LETM2, LHFPL3, LPCAT4, MAD1L1, MAN2A1, MAP7D1, MED27, MMP16, MSL2, MYBPC3, MYT1L, NAGA, NALCN, NCAN, NGEF, NPTXR, NRGN, NT5C2, OLA1, OPCML, OSBPL3, PCDH7, PCGF3, PCLO, PCNX3, PDE4B, PDIA3, PITPNM2, PLCB2, PLCH2, PLCL2, PLEKHO1, PLK2, POC1B, PPDPF, PPP1CC, PPP1R13B, PPP1R16B, PPP1R26, PRKD1, PRKD3, PRR12, PTGIS, PTPRF, PTPRT, PUF60, RASIP1, RBM26, RBMS3, RERE, RGS6, RIMS1, RNF38, SATB2, SDCCAG8, SGCD, SH3RF1, SIKE1, SLC32A1, SLC39A8, SLC4A10, SLC66A2, SLCO6A1, SMG6, SNAP91, SNX8, SORCS3, SP4, SP7, SPATS2L, SPOCK3, SREBF2, SRPK2, STAT6, STUM, SUFU, TBC1D5, TCF4, TLCD3B, TMTC1, TMX1, TRANK1, TRPC4, TRPM6, TRPV4, TSNARE1, TTC12, TXNRD1, UFM1, VPS29, VRK2, YTHDF2, ZBED4, ZDHHC2, ZEB2, ZNF365, ZNF536, ZNF804A, ZNF823, ZSWIM6
Column: 41398_2025_3348_MOESM1_ESM.xlsx-Table_S2-Unnamed_5

Genes (52): ABCA7, ACE, APH1B, APOC1, BCAM, BCL3, BIN1, CASS4, CBLC, CCDC25, CCDC6, CD33, CEACAM20, CFL1, CKM, CLASRP, CLMB, CLPTM1, CLU, CNN2, CR1, EPHX2, ERCC1, FCER1G, GALNT10, IGSF23, IL34, INPP5D, KLC3, LRRC25, MS4A4E, MS4A6E, NECTIN2, ODF1, OPA3, PITPNA, PLCH1, PSMC3, PTK2B, RAB8B, RELB, RNF111, SLC24A4, SORL1, SPPL2A, STAG3, TLCD3B, TOMM40, TREM2, TSPOAP1, ZAN, ZYX
Column: 41398_2025_3348_MOESM1_ESM.xlsx-Table_S3-Unnamed_5

Genes (66): ACE, AP5B1, ASCL5, BCAT2, CACNA1S, CCDC85B, CCT7, CFL1, CNIH2, CTSW, DYSF, EFEMP2, EMP2, EXOC6B, FAM89B, FAU, FGF21, FIBP, FOSL1, FTL, FTSJ3, FUT1, FUT2, GAL3ST3, GPR25, GYS1, HSD17B14, INAVA, IPO9, IZUMO1, KIF14, KIF21B, LHB, MAMSTR, MCEE, MPHOSPH10, MRPL49, MUS81, NAGK, NTN5, PAIP2B, PRADC1, RAB1B, RASIP1, RELA, RNASEH2C, RPL18, RRAS, RUVBL2, SACK1E, SCAF1, SCYL1, SF3B2, SHISA4, SIPA1, SLC8A2, SNX32, SPHK2, SPR, TMEM151A, TMEM9, TSGA10IP, YIF1A, ZNF638, ZNHIT2, ZNRD2
Column: 41398_2025_3348_MOESM1_ESM.xlsx-Table_S4-Unnamed_1; 41398_2025_3348_MOESM1_ESM.xlsx-Table_S4-Unnamed_2

Paper: PMC12003746
